Source: Rummagene, which extracts columns of genes from supplementary tables. Genes are given as human symbols even where the study used another organism, and not in the table's order.

Genes (8): C12orf57 C2 C3 C4A C5 C6 C7 C9
Column: 2008-2231-20-93.nxml--Batch_code
Caption: The practical yield in case of hydrosols was ranged from 59.76 to 92.32% (Table **4**)  Practical yield, drug content and solubility data in water and SGF for the pure drug and prepared hydrosols, cogrind mixture and solid dispersionsCarvedilolC1C2C3C4C5C6C7C8C9C10C11C12C13C14C15C16C17C18C19C20C21C22C23C24C25C26C27C28C29C30C31C32C33C34C35C36

Genes (19): BBS9 C12orf57 C2 C3 C4A C5 C6 C7 C9 CD82 CKLF MIEN1 NUCLEOLIN PLAC8 POLR3F POLR3G POLR3H SUPT20H TBL1XR1
Column: 2008-2231-20-93.nxml--Formulation_code

Paper: PMC3556008
